Paper: PMC11421219 (part 1 of 3)
Source: Rummagene, which extracts columns of genes from supplementary tables. Genes are given as human symbols even where the study used another organism, and not in the table's order.

Column: crc-24-0145_supplementary_table_6_suppst6.xlsx-Supplementary_Table_6-Unnamed_3
Genes (725): SENP1 LAS1L PHF21A PASK SIK3 RPTOR IFI6 POT1 SLC39A11 SP100 STAU2 TECPR2 RFXANK SLC39A10 CRBN AKAP9 TRIM14 AUH EIF2B4 ABCC5 KDSR SUPT20H AHI1 PPM1D CDC42SE2 CEACAM21 BTAF1 FBXO9 ASL ALG12 XRN1 PPP6R3 WDR35 SGSM3 FAM199X CNOT2 PIGL CASD1 ABCB7 CAPN12 R3HCC1L RELCH BAG6 SLC33A1 DRAM2 RNF216 NUP58 HPS1 MRNIP MYSM1 MBD1 ANKMY1 DNM2 MTERF4 CCNT2 NUBPL RNF146 GIT2 ATE1 SLC25A33 NHERF1 WDFY4 MITD1 TUBGCP5 NGLY1 ZNF160 TMEM218 NPC1 PTPMT1 HAUS4 TBC1D32 TERF1 HLA-F PPM1F TAF2 LIMD2 PHYKPL MNMIP1 TET2 RPAP2 OFD1 ZNF557 DCAF6 ZNF41 SPIDR ZNF91 MED13L KRI1 NME6 DDX60 RAB30 BBC3 PHC1 TAF1A TTC39C RSRP1 ITSN2 CPLANE1 NUP214 METTL22 TMEM131 TRMT44 ERGIC3 SAP30BP APPL2 TMEM260 TINF2 DDIT3 COPA TMC6 BCLAF1 ATAD1 ABTB1 NAGK SETD5 ZNF765 PLEKHM1 PHF20L1 TRAPPC6A PI4KB GFM1 PARVG SDCCAG8 PRDM4 GORAB CHTF18 AFF3 TRMT2A UBAP2L CCDC7 TIMM9 PSTPIP1 RNGTT DPH5 WDR47 TEP1 KHDRBS2 SRPK2 CRYZL1 PIP5K1A CD46 DUS1L EME2 RRP8 RNPC3 TTC21A SP110 SGSM2 DICER1 TBC1D7 EDRF1 GPCPD1 ZNF346 CSNK1A1 QTRT1 FAM219B FANCL SLC2A11 CEP164 ARPC4-TTLL3 SECISBP2L MAP3K7 METTL15 TARBP2 AP2A2 OXNAD1 LIAS CCNL1 ABCA5 ANAPC10 LRCH3 HIPK2 METTL8 FAM120B AP1G2 KATNAL1 CUX1 CABIN1 RAB14 N4BP1 MAN2C1 DGKE AREL1 NDRG3 TMEM214 POLG TAX1BP1 FCGR2B AP2A1 MICAL1 TAF13 TSLIG1 GARNL3 CCDC14 IST1 TMPO GK5 PCNX1 RNF34 DPY30 CES2 ZNF821 TTLL3 TRPM7 WASHC4 OSBPL7 CLINT1 EGLN1 SGSH COQ5 SETD6 NBPF11 VPS8 AQR ZEB1 DHX30 TUT4 ENGASE ZFYVE27 FMO4 UBP1 DVL2 PGAP3 PPP2R5B ZFP90 TPK1 CUL2 NOD1 BRD9 TBC1D5 CHD1L ARAP2 P2RY10 MBNL1 PTGR2 ANKHD1-EIF4EBP3 AK9 CRTC2 TBC1D17 TOP6BL ZC3H7B KCTD10 TCFL5 EXOC5 RNH1 PTPN6 PARP4 CHORDC1 MYO9A SLC35B3 SLC17A5 MIA2 NCEH1 PPOX SKA2 ELF4 EPG5 ANKRD36C PHACTR4 SCYL3 MED23 DHODH CAPRIN2 IFT80 SLC7A6 TCIRG1 ZNF75D DCAF4 UFM1 AFTPH ARL16 GIT1 DHX15 CENPX FLT3LG ZNF655 UBE3A CEP295 CRACR2A DDX39B PPP2R1B MLKL HEXD EIF4G1 MACF1 KAT6B RAB24 FBXO6 MAP7D1 AFG2A MRRF EVL E2F6 EFCAB13 UBA1 SNX14 FCRL1 DEPDC5 TIMM23B METTL2B SMAP2 SRBD1 ANKZF1 ZNF445 SNRPN TYW3 NUP62 UPF3A TFB2M ARL15 RNPEPL1 KDM7A CCM2 SCP2 FCSK CBLB INPPL1 FOCAD PGGHG COPS8 SLC25A13 ALG9 ARHGEF2 AGBL5 AP1G1 XPO7 ZNF451 MAP2K7 NUP205 UBE2D4 HMGB1 ANXA5 TPM1 MAP4K1 TMEM39B GIGYF2 RNF170 RABGAP1 CHCHD3 MDM4 ADAMTS6 FOXP1 TM2D1 STRADA TRAPPC10 ZNF107 VEZT BICRAL KMO BTRC FCRL5 HMGN1 LMF1 BANP FAM111A APRT WDR59 PALB2 CNTRL DCPH1 ANKHD1 SLC25A16 RAB3IP WIPF1 ZNF875 SNX13 CYB5A ZNF254 CLIP1 ZNF197 VPS36 RUSF1 FMNL3 HLTF GPN2 PLAGL1 ANKRD17 LRRFIP2 WDR53 LRIF1 FAM228B LY86 LONRF3 GDAP1 RBM6 NBPF15 EIF2B5 PPARA POU2F1 DNAJB14 RANBP9 BLTP1 KLHDC4 MSN DMXL1 CLASP1 DENND6A TMEM62 TMCC1 GGA3 TRPT1 CBX3 MATR3 ATG16L1 AMDHD2 ZNF548 DLST PRKCSH PPWD1 ZMYND8 CFLAR UQCC1 SOS2 SERBP1 ARHGAP44 GPR108 ARRDC1 MLLT10 TNIP1 TMEM94 LETMD1 DROSHA FCHO1 ZNF302 PPM1M TSC1 HERC5 USP28 PTDSS1 CENPU ZRSR2 TRMT10B TIMM50 ANKRD36 TP53BP1 ZNF561 RUBCNL MTMR14 MGA CCDC18 PLK3 DMTF1 UBE4A GGCX TCEA2 FNDC3A FASTKD2 LZTFL1 ANKS3 SIGLEC10 METTL4 CYTH1 CLDND1 PUM1 FAM131A HECTD3 DNMT1 TTC31 HDAC6 EI24 TMEM175 CEP192 SLC25A36 ATG9A CXXC1 RAB4A SLTM COASY TOR1AIP2 TRMT13 AMT NBPF10 ERAP2 WARS2 CAMTA2 GARRE1 AMPD2 UBAP2 WHAMM KLHL2 MORF4L2 MSH6 TENT2 STXBP5 DNAJC10 TACC1 ZNF142 NSD3 ZNF700 PAFAH2 USP25 ZNF195 TSTD1 BIN3 PAOX ZMYM5 RBM4B TOP3A KLC1 ZNF814 DARS2 METTL5 MINK1 THADA TANGO2 PSME2 SETD2 ZNF598 ATF2 CIRBP RBM26 TMEM65 SLC38A1 PDE7A POMZP3 MPV17 MECR MANEAL EYA3 CEP135 SHKBP1 STAMBPL1 ACSL3 FOXRED1 EIF4ENIF1 AKAP13 COQ4 TGDS PILRB ZFX PGAP2 CYTIP NSUN4 CRTC3 EIF3B TBC1D15 TMEM107 ARGLU1 ZNF44 DHX38 DTNB IL10RA PWP1 SECISBP2 CDK19 ERCC6 LRIG2 PCNX3 OSBPL9 CDK14 WIPF2 LMF2 ULK4 TAF1 HSH2D GSAP CDK11A CDK5RAP3 VPS16 ODF2 TGFBR1 RHOH ANAPC5 PNKP CENATAC PIGN EXOSC8 DNM1L SYNE1 STK36 FMR1 TUBGCP6 DYRK1A FANCD2 IRAK4 ARHGAP25 ITGAE HPS5 PRDM2 DCAF16 UBA7 PRPF38B PIGT CARMIL2 TMEM87B BRWD1 TBCE SS18 STXBP2 ZNF708 ITPRID2 ANKRD12 CD22 FAM107B USP45 PRC1 RASGRP3 UXS1 VNN2 LMBR1L TMTC3 DPH7 PPP2R5A LRBA ZNF518A SPNS1 ABCF3 RNLS ZNF280D RAD17 ST8SIA4 B4GALT5 NAT10 ARMC8 SART3 ELMOD3 IDE TOMM40L CASP2 INTS7 FYCO1 CCP110 GTF2H4 TAF1D NKTR DGUOK OPA1 ZNF707 ATXN10 WAC GCC2 ILF3 PROSER1 CHD2 BRD8 TOR1AIP1 BTBD10 IREB2 DNAJC14 STAG2 ULK3 DDX17 DRAM1 ZNF250 PIGF ZNF232 DAGLB AKAP8L PHTF1 DIP2B ARHGAP12 SERGEF CDC27 DGKG ALKBH8 RABGAP1L APOO ARIH1 MTMR4 CASP8 EIF4G3 ORAI2 HRAS SLC25A45 ZNF37A TREX2 MYCBP2 APBB3 SAMD9L RAD9A EMSY HMGCR GFM2 SUGP2 RMDN1 PDK1 ATG16L2 NPEPPS PRKD3 BAZ2A RBL1 ECHDC2 ERCC2 TCAIM RECQL ULK1 ZSWIM8 HLA-DRB5 ZNF76 NSUN3 LIMK2 H2AC6 EML4 RNF115 SKIC2 PLD2 P4HTM EEF1D THTPA RNF10 WDR27 HLA-A RABL3 TMEM116 ARPC2 VILL RRP15 IFNLR1 ZDHHC21 HLCS CUL5 AKT3 CPSF7 MRPL55 MR1 COA1 MYO15B DGAT1 MAZ UEVLD PMPCA KAT14 OGT ACAD11 MEF2D

Column: crc-24-0145_supplementary_table_7_suppst7.xlsx-Supplementary_Table_7-Unnamed_3
Genes (1730): CHURC1 DTNB LYRM2 WDR59 ENOSF1 SBF2 RIDA CASP8AP2 NR2C1 ARPC4-TTLL3 NCLN BACH2 ATG9A SYMPK TMEM254 CIB1 ATP11C GABPB1 TRRAP FAAH VPS28 CDKL3 ARAF AGAP6 ZNF608 JMJD8 METTL23 STRBP NREP NPRL2 MFF NCAPH2 HERC2 KLC1 SELENOH RWDD2B PAM16 SETD2 TMEM138 CUL9 FAM3A ADGRB2 DPY19L4 USP15 S100PBP CTBP2 MED14 RALGDS SH3BP2 DAZAP1 SLC29A1 NDUFAF6 GABPA CRELD2 DET1 TRPT1 CSNK1G1 GSE1 CCDC66 LRRC41 FOXRED1 E2F7 THOC1 SAE1 LAIR1 SLC26A6 ANKHD1 MAP3K12 PLXND1 NOP58 RRM2 MTBP TSPAN14 MICAL1 BID API5 NUMB ESPL1 RASGRP2 FADS2 ZFP30 HSF4 NDUFC1 TMBIM6 CHTF8 POLR2F MED24 CDK19 CFAP44 SSBP1 SARAF PHACTR4 RPL5 EXOC7 SMARCA2 TMEM243 TASOR2 UQCC1 ATG5 UIMC1 RWDD4 EPS15L1 MLXIP KANSL3 DDX5 MDC1 NCOA1 RBM18 CIAPIN1 SCRIB TMTC3 ENTPD4 BAX FBXL8 GGA2 SUSD1 BRD8 CHD4 CLK2 RPS9 TMEM14C ABHD3 BRD7 INVS HSPA9 RABL6 PHF5A EEF1A1 PGBD1 OPN3 METTL3 ALDOC VPS13A ZFAT GBA2 INTS1 HNRNPA2B1 SLC68A1 ZNF251 EMD TPP2 CBX5 PPTC7 SH2D4B PRPF39 RETREG2 PTCD3 RAD17 KXD1 RALGPS1 ATP8A1 ENTPD1 NOD1 HSD17B14 CLTC ANKRD36 GTPBP10 COG2 UPRT ZCCHC7 ITIH4 BUB1B MZB1 HAGHL CD72 SIT1 STIM2 EVL MRPS16 PNP PPP1R12C ADGRL1 GRK2 TCEA2 RIC8A MMP11 MAP3K4 DRAM2 PPP4R3B CLEC2D RDX MELK ZNF706 LRP8 MSR1 TMCC1 NSMCE4A ATG16L2 ERLIN2 HSPD1 TIMM23 SRSF4 PARP6 E2F4 LRRFIP2 CARD19 RNF168 ATAT1 PUM1 SLC50A1 FASN ZNF623 TBC1D32 SSX2IP MEF2A DLST CTNND1 RPL23 RNF185 TMEM106C NRDC N4BP2L2 ZBED5 ACSL4 DHFR RPL24 CENPK TPR SHLD2 NR6A1 UNKL ABHD10 CROCC SSRP1 AIMP1 RASA2 NCAPG2 MYBL2 ABCD3 EZH2 GNL1 PHKB MRPL16 BDH2 THTPA PSMA4 APH1A IGFLR1 CHTF18 COBL GNL3 HCFC1R1 SAP25 TIAM2 OAS3 GRSF1 LARP1B TPST2 PDCD6IP GPBP1L1 BAZ2B ZGLP1 STUB1 NDUFV2 RPRD1A TBCEL DLG1 TMEM123 ATN1 ZNF124 AMDHD2 TKT DHX30 ASXL1 ZNF544 ANKRA2 SYNE2 FBXW5 RAI1 AP2A2 NIPA2 HEATR3 POLE2 NIBAN3 ZDHHC11 CENPT CGREF1 HDLBP SRP9 POLM CATSPER2 BBC3 PSME1 FANCI TTC24 SLC35H1 CPAP TRPM2 WDSUB1 ELOF1 DEPDC5 CCDC25 TGFBR1 CEP192 SCAF11 FASTKD1 BTNL9 RNASEH2C JMJD7 NSUN4 PALD1 RPUSD3 MMS19 UXS1 NDUFB3 ARRB2 STAU1 PCNX1 AXIN1 NDUFB1 GMEB1 RINT1 TBC1D20 HLTF NUP62 WDR90 YBX1 TCP11L1 ALG8 TNPO3 SLC2A8 GDAP2 SPAG7 LYRM7 SERF2 EIF2D RPS15A ZNF85 PRDM2 ILF3 LGR5 MRPS18C ERI2 DSCC1 WDR4 AP4B1 RNF6 TUT4 ZNF276 PUS10 PSME3IP1 ZEB1 KHDC4 CERS4 DECR2 WDR62 R3HDM1 DPH5 PPP2R5C POLE MASTL TTC13 BUD23 LONP1 DGKD NADSYN1 METTL26 MED17 SPG21 TFRC MRPL52 ZC3H14 FUS EIF4G2 SPCS3 PITPNM1 ARVCF CILK1 PSMA6 DHX35 LIG3 DRC8 PLEKHA2 TRNT1 USP31 ZNF529 INO80E MEF2B ST3GAL4 ZSCAN12 ANAPC5 MAST3 GPR108 NUBP2 EXOC4 MTRR POLRMT PRUNE1 POLR2B ITSN2 OTUD3 SUGP2 CCNC ZNF320 SOS1 CASP8 PLD2 MCM6 IRF3 SYK NIPA1 ANKRD54 RPS3A TBXAS1 RAD1 ISOC2 NUMA1 METTL22 DIPK1B PPM1M ATF6B PAG1 UFM1 ZC3H11A ZDHHC23 PCNP GALK2 TEX30 UBAP2L CDK20 ANAPC7 HMG20B FMNL1 NPTN COPS2 ARHGEF6 ZNF518B RBM26 RNF31 TGFB1 STK32C TM2D1 ZNF83 BDP1 TSR1 EXO1 TRPC4AP PRPF38B CCDC78 ZNF445 RNPEPL1 CLUH HTT ZBTB11 SIRAL1 ZMYM2 TBC1D1 FZR1 TRA2A CDC27 DECR1 GALNT1 ARHGAP11B ELP2 TP53I3 NAB1 RPL28 DIAPH2 MAP3K9 CTDSPL2 CCNL2 DGUOK CLTCL1 DVL2 MAN2A1 HFE CCHCR1 GATAD2A AFMID BCAS4 FAU BTBD3 NONO FCRLB ARHGAP25 LETM2 STK16 SYNE3 VPS52 DCAF16 FANCA PDS5A MXD3 TRIT1 ABCA2 RPL3 ZNF260 MRPL24 ACD ADAMTS6 NCAPH SLC25A53 PIGT ACTR1B ELP1 ERCC3 CLSPN ENDOV NDUFS6 ATXN7L3 TRIO EOGT ZDHHC7 DOCK10 UCHL5 CARF DDX11 AMMECR1L NR2C2 RIOK1 BRD9 MTIF2 APLF POFUT2 PRPSAP2 CABIN1 HIKESHI TSEN2 IFNAR2 HDAC9 MFSD8 TMEM131 ATAD2B PKM UTY CDC5L BAD CHD1L SMC4 NUCB2 MSH6 NBPF3 UBE3B MED23 DPP8 EIF3H MTO1 SHKBP1 KREMEN2 SEC23B SLC43A1 ANO10 ARHGAP4 AGO4 ALAD GMFG ZNF142 CEP104 STRIP2 ZFYVE26 YTHDC1 KYAT1 CNPY4 LSM6 ZFYVE27 CCDC163 LUC7L3 NEDD8-MDP1 MYO1B BRCA1 CNPY3 ATP5PF NPIPA1 MIIP STK36 CCP110 PHF1 CHRNA1 UBR4 HDAC7 PLCG1 KIFC1 CNTROB PLA2G4B RNF38 RTF2 ARPC4 CARD8 GUK1 VPS13B ST3GAL2 DEAF1 MED6 NASP CCM2 RPL27A TVP23C-CDRT4 PRICKLE4 TBC1D14 PIEZO1 TIMM9 SETD4 OGG1 DOK3 TAB3 FBXO9 PIH1D1 MATR3 ACACB HSPA8 ABI1 GSS EGFL8 SORL1 COMT PPFIBP1 TTC3 PPP6R3 ZBTB48 SLC25A39 TBL1Y PHF3 ZNF428 PRIM2 DBI HIF1A SCRN3 EI24 GGNBP2 TRIM25 PNPLA6 RPL13A TFDP2 CCDC125 PPP6C RPL31 HERC1 REPIN1 CC2D1A NEK3 ZNF761 MFN1 HNRNPH3 UBE2J2 PEA15 NDUFB8 HNRNPUL1 STAG2 BACE1 MCM8 DMTF1 MPHOSPH6 RPL10 TMEM201 TAF1C DAGLB SETMAR CHD7 RPL17-C18orf32 TARDBP TYSND1 RACK1 PC XYLT1 ZNFX1 NEMP1 MIGA2 NUP210 RPS24 LZTR1 ADAR NRBP2 SETD5 PARD3 ATG2A GSDMD UBTF YEATS2 NDC80 WASF1 ANKRD12 SLC44A2 TRAPPC6B EBF1 TCF12 YWHAE GOLGB1 HECTD2 RASSF4 ANP32B CPXM1 ZNF737 CPNE1 MED13L VEGFB KDM5A URI1 ALG6 UBC NDUFB5 TMEM67 MARK3 GTF2A2 MECR SRSF2 TSC22D2 QTRT1 IQCK GALNT14 DDX23 ELF2 ERVK3-1 CSNK1E CPNE7 TMED5 PARP12 PRELID3A IDUA C19orf44 POLB DIABLO DDIT3 FAIM MYO18B FCHSD2 CFAP70 SPICE1 PIGG PMS2 FAH ZMYND19 TSLIG3C PIK3CB EGFL7 DAAM1 MYO18A DPP3 ACO1 RHEX SENP1 PPRC1 SIPA1L3 EML6 DISP1 GCSH PAQR3 PHKG2 NUDT17 TPRA1 USP9Y TMEM230 TTL RNF213 CANT1 GTF3C2 SMYD4 TERF2 RPL37 USP11 SF3B1 PUS3 PLXNB1 BUD31 AASDH UBE4A RPS11 HRAS SUMO1 PTGR2 CACNA2D3 METTL5 ENOX2 PAX5 PHTF2 WDR37 TUBGCP4 ADAM9 SLC39A9 RBL1 LRRK1 DPY19L3 ZXDC FBRSL1 CCND3 PRKCI VMA22 LYPLA1 TMEM14B TENT2 DNASE1 ECT2 CORO7 TMEM54 VPREB1 MYLK GPATCH2 ARB2A CHURC1-FNTB PUM2 FKTN CHD6 ZNF655 EIF2AK2 SUGP1 SSB POLR3G RFX3 RHOC POLD3 ARNT RPL12 RPS6 PRKD3 TAFA5 CUL1 RAB2B UBE2S TENT4A DGKZ S100A13 GATAD2B MRPL55 PHGDH COMMD4 COA6 TTC14 DYNC2LI1 UBOX5 E2F2 ZNF615 ANKRD28 CS CYBA EIF2B1 PPID PFDN6 FBF1 MCM3 LNPK EIF5B NOMO1 FH CEP131 VPS53 PMS1 PPP6R2 MYL6 CEP135 RFC3 PRRC2B MADD RNF34 GNA13 NAP1L4 GSDMB ZNF547 ZNF84 DDX3Y CNTRL KIF20B GIT1 ERH WRAP73 TMEM63A CSPP1 PFDN5 FBXW8 NDUFB4 CPSF1 PSMA1 PTBP1 EDEM2 ERG TMEM126B NUP43 RBMS1 NAGLU NICN1 UBN1 RPS4Y1 ASF1B H2AZ2 ALG13 BTG3 SREK1IP1 COA1 RBM5 SLC35A1 ARMC9 IDH3A PNKP TTLL13 TMEM175 BAG6 PTOV1 DGCR2 TTC31 AP5Z1 CRYBG3 ACACA WIPI2 TTBK2 TAF15 LYRM1 CDK10 KIF18B GPR146 TBCB SYT3 TOMM40 NBPF1 RAP1GDS1 DAP3 ZNF548 SUDS3 CDCA8 PLD3 WRNIP1 SGSM2 PCBP4 ACSL5 SHPK WDR76 RPS6KL1 VEZT MRPL18 MRPL32 NEDD8 DENR TCEANC ALDOA COX11 RGS12 TMC6 BRK1 MILR1 ZNF226 ACSS2 ERGIC3 ABCA7 AKAP8L MAN2C1 NNT STIL CNOT2 SLC25A51 APOL2 PPIP5K2 SEPSECS CEP55 WDR27 GEN1 EIF2S3 ESYT1 ACBD6 GNPNAT1 CIDEB LRCH3 CCNK PSMG2 D2HGDH DOP1A PSME2 PIK3R1 COASY MCU RPS25 ZNF551 FMR1 PSEN1 UBA1 HNRNPA1 FBXO45 HINT2 RCC1 LENG8 DBN1 SLC25A43 TNIP1 CDK8 ZNF263 GPR180 IL17RC ABCC10 RBM25 TMEM116 FASTKD4 SNU13 TMEM107 SCO2 CDCA3 PRRC2A RSRP1 ZSWIM4 GAK MYCBP REXO2 GTF2H2C HDDC2 PACRGL SRP72 DDX51 WHR1 GMCL1 PSMD11 PRMT2 RPS5 WDR19 RNF10 CNOT1 RBM14-RBM4 SECISBP2 NOL9 CCDC157 SPDL1 RPS6KA3 GALT COX6C PPM1K DHRS4L2 DHX29 IFI27L1 KIRREL2 FYRD1 SMPD4 PPP5C SBNO2 DCAF17 PLD4 WASHC5 GNPTG PTMA ELF1 RPS19 CSNK2B SIK3 LIG1 INSIG1 ARFGAP1 HPS4 PCED1A CAMTA2 ZNF638 PPOX BLTP2 CD81 PCBD2 SEC13 SLC29A2 LARP4 HHAT RFNG PHC3 ERAP1 NUCLEOLIN AP2B1 APEH BCS1L JUP GTPBP1 YWHAZ RUBCNL IKZF2 MDM4 TLN1 HNRNPC RPL35 PPP3CC PAN3 UBE3A CIRBP VRK2 ABCB7 DNAJC19 SUN2 TMEM126A TUBGCP6 PRPF6 OGFOD1 HAUS5 CNIH4 TMEM179B MRPL20 HELLS VPS33A JTB CDK11A RNF216 XPO1 CDC7 CIZ1 ESAM AK9 OXNAD1 SNX1 OXSM DDIAS NKTR MMS22L AGAP1 HMGN1 NDUFA11 PNPLA7 TEPSIN INPP1 NAGK MTERF2 NOL10 ARID5A FBXO41 KIAA1143 PTK2B TULP3 BORA ELMOD3 ARPC3 URGCP ATP5F1B METTL6 DTX2 FUBP1 MTREX TOP6BL PA2G4 RPL17 KIF27 CMSS1 MIEF2 ACAD8 TRAK1 ZNF658 DSN1 NSRP1 ZNF212 PPHLN1 TBC1D9B WRAP53 C6orf136 GPLD1 ASCC1 TCIRG1 LMF2 POC1A MIS18BP1 NDOR1 KNTC1 STIM1 INF2 CBY1 EFL1 MGME1 LRPPRC UBXN2A PIGL TMEM161A ELMO1 LEMD2 SEC22B RANGAP1 METTL25 MAP2K7 PORCN FARSB PRUNE2 SRSF11 GALK1 PIGF GK5 ABCA1 IL4R CBX4 MAPK12 DDX50 TMEM94 NLRC5 VWCE CAMKK2 UROS MINK1 PLEKHM1 GGA1 HELQ MAN2A2 AUP1 WDR55 ENTPD6 RIMOC1 ANKRD13A GCLC CRBN TCL1A TTC17 JAK2 C17orf75 ADA PHF20L1 RBIS ABHD14B HENMT1 CAPZA1 LYG1 MBTD1 MITD1 C1D USP28 SPATS2 RNASEH2B SRSF1 APOL3 DNMBP USP54 ITCH ANAPC2 CEBPZOS UQCRC1 SH2D2A UTP4 SELENOO BLOC1S5 SLC41A3 ROCK2 TSEN54 KCNAB3 VPS51 TMEM267 EZH1 CUL5 JMJD7-PLA2G4B MRPL3 VPS8 FBXO21 MYO9B GTF2B CMTM7 SMAD5 VDAC1 ZFAND5 PAICS ZFX GSTP1 TUSC2 NRL THOP1 ZBTB1 PBXIP1 TERT TMSB10 MZT2A RFWD3 MAPK9 TMEM248 TBC1D2B OGFOD3 COMMD6 ADAT1 CSAD PHLDB1 THSD1 RAC1 INPPL1 ENTR1 KAT2A FUBP3 SMARCD2 CLASP2 EHMT1 GABPB2 AKAP8 ZSCAN25 PPP2R5A STT3A ZNF32 PPIA PLA2G6 CLCC1 SLC2A11 TRAPPC10 USP39 CCDC69 SPAG5 MSI2 SKIC2 SPG7 PQBP1 NAPRT CEP152 SHC1 IDH2 EEF1D GPHRB TAPT1 CCDC14 MAPK11 PRDX6 RPL10A MAPKBP1 FSD1L LDLRAD4 P4HA1 MINDY1 C12orf75 CIITA UGGT1 RPL21 C1orf35 DIP2A ATP6V0B CC2D1B ARHGEF7 SLX4IP MYO1G R3HCC1L NFE2L2 NFYA FUZ ZNF468 LRP4 DNAJC24 SFT2D1 CEP89 MTHFD1L ATP5MC2 C14orf119 CUEDC1 XPO5 ATP2A3 SMNDC1 REC8 TRABD GPER1 FDPS MTCL1 SOCS4 SUMF2 PDLIM7 RXRB TYK2 ZCWPW1 EIF3J SURF1 LYAR XRCC3 ZNF493 SCLT1 AGBL3 TYW3 FAHD2B RPLP0 LRCH4 ZNF439 RPL22L1 KPNA6 MRPL9 TXNDC16 NSMCE2 ATAD1 TMEM91 ZFP1 KPNA1 PREB ANKLE2 ITPRIPL1 EVI5 STXBP4 ALOX5 LMNB2 RPL7A CRLS1 RABEP1 ZC3H13 TRIM37 TAF1D ITGB1BP1 MBD1 CDK11B ASAP1 AIRIM LRRC34 IDH3B FADS3 ZDHHC13 ABTB1 CHD9 STX5 LIG4 LCORL JMY HSP90AB1 MAP4K3 GRID2IP TSC1 CANX ZNF195 RBMS2 IP6K2 CTU2 PDCD11 TEP1 RCSD1 WASHC4 TXLNG BCL2L12 DGLUCY NBPF9 ZC3H8 ZNF91 FAM241A CIAO1 ITGB3BP CASC3 MPV17 ZNF250 ZNF487 SOAT1 PPIH NEK4 NDUFS7 ZNF219 METRN LYSMD4 ZNF37A ELMO3 TMX3 SPTLC1 MLH3 LARP7 DNMT1 UBAC2 NRF1 TTI1 EXOSC9 ATP5F1C TECR SRGAP3 GRK6 STAU2 INIP CRTC1 CPLANE1 ZNF160 TAF2 APPL2 GANAB RRAGB OGFOD2 PSIP1 COG1 NOP53 CEPT1 CISD2 SHMT2 SLC25A40 NPHP4 ZNF317 PGAP6 CNOT8 PROSER1 TPCN2 LARS1 PPP6R1 CHID1 NUP88 ZNF174 SYVN1 CASD1 DVL3 C4orf33 ICMT MICAL3 NF1 N4BP2 RPL18A ZSCAN21 CDK12 VPS37A ANXA11 ZNF852 LRRCC1 COMMD3 SLTM CCDC88A POM121C SLC25A1 PTDSS2 CTSF GRAMD1C ESYT2 GSK3B WDR74 C18orf21 CCT2 UQCRC2 SNRPN YIF1A EFTUD2 ZDHHC8 LCOR IPO7 TMEM214 TBC1D24 CYFIP2 INTS10 ZFYVE19 ATM PHF14 MAPKAPK5 CXXC1 TJAP1 THADA CLEC16A FLOT1 ZNF10 GALNT7 WDR81 STK24 ANKRD11 EDEM1 SPAG4 SRRM1 TRMT13 ADD3 CCDC18 BCR SERBP1 ADARB1 NME4 RIMKLB UROD MTF2 ZDHHC16 TAF6L TM7SF3 ZMYM4 SPIN1 LIMD2 CEBPZ GBGT1 C1GALT1 MAZ RPL8 CUL4A FCSK ZNF138 SLC4A1AP NUP107 SASH3 DNAJC3 NT5C2 SLC38A12 LAS1L KCNAB2 WDR45B SPATA24 TEX264 VPS37C PFKL LETMD1 ZNF780B SLC2A6 PFKM DRG2 NIN MLST8 SMYD2 COL9A3 ZNF557 ZNF232 NDUFAF2 GUSB HHATL CCDC137 STYXL1 LIN9 ATP11A TMEM79 RAB5IF FPGT TRADD CEP290 DDHD2 ACIN1 NET1 RABGGTA IFI35 TNPO1 SAC3D1 TPM2 PDSS2 FHIP2A NABP1 GPSM1 MGAT5B GNPDA2 RPS7 DENND5B ATRNL1 DDX41 ASL CDK18 NLRX1 COX14 ELOVL5 CDK4 TLR10 NISCH KDM4A UBA7 POMT1 RHOT2 GRB2 NAA16 DDHD1 ARMCX5-GPRASP2 ORC3 BRD10 HLA-F CENPE KIFC2 DIAPH1 SMURF2 ABCC5 GIGYF2 IMMP1L SLC33A1 NUDT4 JMJD4 CENPP HLA-DPB1 HAUS1 DDAH2 SNRPA MAP3K7 ZNF253 EIF4G1 FKBP5 ADRM1 ARMH3 VPS13D NFKBID DYRK1A ANKMY1 PILRB UBA52 ZNF618 ANKRD30B PML ANKHD1-EIF4EBP3 IWS1 SNURF PDE7A CDC6 PIGC ITGAV EPG5 MRPL42 YY1AP1 PGAP3 ZNF410 MSH5 RPS15 MME HMBS ZCCHC9 PPARD RHBDD1 TRIM38 SH3GLB1 ARFGAP2 WDFY4 BMAL1 TCF25 TNRC6A MYO19 PET100 APEX1 DDX55 POLG FAM111A KIF15 PRKCSH GCC2 FIG4 TROAP DEK GOLGA2 HDAC10 ORAI2 TSLIG1 SPTAN1 ACAA1 RAB4A ATOSB KIZ MACROH2A1 XRRA1 MED4 TTC8 CDK5RAP1 MRPL43 SKIC8 TTLL11 PARP4 KDM1B GTF2I UPF3A SZT2 RNF138 ELP6 ZNF559-ZNF177 CCDC107 RBM42 FANCD2 ZFP69 ZNF717 PHOSPHO2 CENPV SMG6 EML3 NAP1L1 HLA-A SFR1 PRKAB2 LRRFIP1 FPGS PHYKPL CD34 KMT2E ZNF26 OXA1L PIF1 TPI1 MYO5C SLC33A2 XRN2 CELF1 MAP2 RAB29 ELOC IMMT TOR1AIP2

Column: crc-24-0145_supplementary_table_8_suppst8.xlsx-Supplementary_Table_8-Unnamed_3
Genes (1274): PILRB ABCB4 GBA2 KANSL3 CDR2 RBM18 INF2 GET4 CAMTA2 RPL29 EXOC7 ANAPC1 SGSH COMMD4 CHURC1-FNTB RPL17 COPS2 RALGDS HLA-E CXXC1 PFKM SLC25A28 TBC1D17 MICA PAXX KPNA1 MBD1 SPIB PIKFYVE SMG7 TCIRG1 RPS2 AK2 PIAS2 SERF2 LARP4 SNX5 ACTR5 RBM25 BTN2A2 BROX EZH1 RNASET2 LARP1 NUMA1 POLB PTOV1 GAPDH SOAT1 MFN1 BCL2L13 SIAE BCS1L PRRC2B HPS5 TCAF1 COX5B SBF1 MKS1 TRRAP ZFYVE27 ZDHHC17 ZNF91 AGBL3 ATG16L2 PFDN5 DMAC2 ESPL1 STAMBP RWDD4 CEP95 COA1 INTS11 OAZ1 LSM14B RPS5 PLAU RPL41 GCC2 TIA1 TASOR KMT5B YWHAZ DCAF16 ABCD4 EIF3E BAG6 RECQL4 MIA2 KIAA0319L EML3 NEMP1 H2AC6 ARID1B UBL7 TBC1D5 FXYD5 LTBP3 PEF1 CLSTN3 SUMF2 GGT1 IPO7 CDC14B NAGLU OXA1L SIRAL2 AIMP1 PIGG TSPAN33 USP33 ATP13A1 POLM SAT2 TTC39C FAM219B RAB6A MYL6B UFC1 NBN ABCA3 MED6 HSPA8 DERL3 SIN3B LUC7L3 STPG4 ANKZF1 CAPN15 SH2B2 INO80E MYO1G MKNK2 SFI1 SMARCD1 KCNAB2 MRI1 SETD4 INTS3 SNX25 E2F4 TNPO2 FBXW8 UQCC1 VCPKMT CELF2 VEZT ASL COMT WDR24 BAX ANKRD13A UBE2J2 TMEM143 CENPK TRA2A ABRAXAS1 CRTC2 HMBS RPL27A PPP1R37 BCL2L11 ZFAND5 INO80C TGFBR1 CHD3 HMBOX1 CLK4 RBMX PDCD1LG2 EEF1D HFE FYN FIP1L1 SUN1 ENTPD1 BIN3 RCC1 TSPAN17 PARP2 TFDP1 PEX26 MFGE8 SREBF1 RPRD2 DUSP22 EIF5A GATAD2A CHD2 GLT1D1 HECTD4 FRG1 KLHL24 KLHL7 FAHD2A R3HDM1 CDK14 GOLGB1 DSN1 RPL36A DUS1L METTL8 TRIM37 PLD3 GNPTG API5 PGM3 SHKBP1 FLOT1 TFDP2 AP2A2 MICAL1 PPCS RNF19A DVL2 CCDC107 UAP1L1 DDX39B NELFCD DMWD ARHGAP33 CNTRL TAF1D NSMCE4A RPL3 STAG2 PCED1A RANBP10 MICOS13 CENPE DAXX SCMH1 MMUT MRRF BRK1 SCLT1 IP6K2 METTL25B MFF CIDEB AVL9 SOS1 UPF3A COL9A2 FLVCR1 MORF4L2 CC2D1B RABGAP1L CCDC88A RABGGTA CEP152 EIF4G1 PNISR POLR1D RPS6 TRABD ZC3H7A RHOT2 PEX19 LPCAT1 ZNG1B CETP ZBTB1 SPTAN1 RNF20 ECT2 OAS1 STUB1 LATS1 MFNG AGTPBP1 HINFP RPS25 ARIH1 MITD1 ELMO2 NECAP1 RACK1 HSH2D UNC93B1 PLCG1 ATXN2L FAM193B ANO9 GAK BCHE C1orf35 CHDH PHKB PRKCD FMNL3 SERBP1 ZNF644 FGGY C12orf75 SLC75A1 C21orf58 MRPS25 NDOR1 ISOC2 NAGK NOL8 PLXNB2 BTBD10 NISCH HAUS5 PELI1 HLA-A INAVA BRCA1 CCDC28B ZFYVE19 AMT SCARB1 AP3M2 TRIM38 SRP14 ZC3H11A ICAM3 RPL15 NAB1 CD70 CIMAP1B TMEM39A HESX1 ZMYM5 CR2 ERAP2 CSTPP1 ZNF692 GEN1 SCART1 MAP3K7 TSLIG1 POU2AF1 ACKR3 CD19 RNF44 HM13 CBY1 CDC42 HIRIP3 SLC30A5 KCTD9 IL15RA FYRD1 TCP11L1 SSRP1 APEH FAM13B AGO4 EDRF1 UBXN2A ZZZ3 STRADA PCF11 ZSCAN25 USP35 KLC1 EPG5 INPP5E APOL2 TCTN3 RPS16 SLC20A2 ZNF226 TMPO WDR54 SHFL LRPPRC PRKAG1 RHOH ULK3 APPL2 ZNF263 ARL6IP4 PASK TCAIM YIPF3 PPIH TJAP1 HECTD1 NUP153 GLYCTK BRD2 POLR2B ZNF142 CBX5 DCTN1 MRPS18C ZNF561 CDC16 USF2 HSPBP1 CELF1 MAPK8IP3 PAXBP1 MCTP1 PCNP IGHMBP2 SLC25A12 RPL22L1 EP400 LGALS8 L3MBTL1 ITPR2 DGKE SCFD1 INCENP SCPEP1 FOXM1 DENND3 GNB1 GOLGA2 ZCCHC10 PPOX TAF4 DMKN SRPK2 SLC26A11 TLK1 ZNF394 TESPA1 ATG2A ABTB1 CNIH1 CACNA1E CIZ1 WNK1 UBA1 VARS2 INTS13 PTK2B SNURF TAB3 EPS15L1 MEF2A SYVN1 MCM3AP ATP5F1C POLH NBPF15 HAX1 PACS2 LRCH3 ZNF160 CARD19 TBC1D9B NRBP1 OPA1 ANKDD1A MAP2K7 ZNF783 ABCB7 SLC23A2 GATM SNRPD3 LUC7L2 PBX3 CYLD RAB8A FBXL6 SAFB2 MACF1 TMEM161B AGER MACC1 FAM193A GCFC2 IGFLR1 CUTC CSGALNACT2 ANLN NEDD9 TENT4B SLC25A40 GHR ZMYM2 EXOSC9 CEP43 NUDT22 ZCCHC14 CC2D1A SCAMP1 CENATAC ANAPC5 CCDC14 RFC5 RALGAPB NET1 HNF1B TUBGCP2 CIT TMC6 TMX3 CNBP CFAP53 FAHD2B DZIP3 PSMG3 SLC2A6 RHOF MCRIP2 CLYBL UBR5 MTUS1 CCT8 PAM NAPB CDC73 MBTD1 PPARGC1B VPS51 HLA-DPB1 CDC27 EHMT1 CUX1 MTA1 HDAC10 TEX22 ANO3 ACTMAP ORAI2 CEP350 NCAPD3 PYCARD TMEM175 PDCD4 PRPF40A SHMT1 ACTB HAAO NCLN GCSAM ERCC1 TMEM131L COL19A1 DPY19L4 PIDD1 ELP2 GORASP1 ZDHHC16 PLAGL1 AK4 FKBP15 PHF20L1 LNX2 AGPAT3 SLC25A39 TRIM5 HSPB1 YIPF1 CTTNBP2 CDK11B BTN3A3 PET100 LRRFIP2 FCER2 SYNJ2BP-COX16 HP1BP3 PDK1 PRC1 PPP1R21 GAS2 TCF25 LENG8 SLC7A6 MAP3K12 C6orf62 BACC1 REPS2 FAM76B PFN2 FGFR1OP2 ARMCX3 SPOPL PRKCSH MMS19 CDAN1 CDC26 LMNA DDHD2 PRMT2 CHTF8 ITGAE FOXN2 TIMM9 MAN2C1 MELTF NUP85 MS4A1 NAALAD2 EVL RNF214 SP140 AKR1A1 KLHL18 ORMDL1 TMEM273 RNF7 STAG3 BTAF1 PAQR6 SLC43A3 SEC31A SAAL1 ANKLE2 THAP8 MROH1 MCFD2 GIGYF2 FBXL12 EI24 PORCN BAZ2B TM2D1 CCDC88C PCNX3 CIB1 FAAP20 PSPC1 RPS15 RBM6 CIITA MAP3K5 SLC39A13 ARHGAP26 INSIG1 GGT7 HAGHL NKTR D2HGDH NDUFAF1 TMA16 CAPRIN2 PDS5A NFRKB PTPRE ZNF248 SMG6 BCL2L12 ACD AP1B1 ANKRD11 AP5Z1 TLR10 CHRNA5 NPIPA1 SGSM2 UIMC1 IKBKB SPG7 METTL26 DPP7 DPH5 CCDC88B URI1 PTGR2 FBXO4 SLC25A13 DOCK2 PHB2 DOK3 GUK1 SYNE3 GPR137 JMY CLINT1 COG1 GRK2 ZDHHC7 UBA7 DERL2 AKAP10 C19orf25 EIF4G2 LNX1 SFXN5 IKZF2 DONSON ATXN7 IAH1 WDR11 MIS18BP1 RNF2 TRPV2 ZCCHC8 DESI1 CCDC18 SLC38A2 ZSWIM8 JMJD7-PLA2G4B TNPO3 DNAJC10 KMT2B UBE2D4 PRPF38A ENTPD6 AP1G2 ABCA5 CDK19 ZNF384 RAD21 ADGRE5 INTS8 RABGAP1 IL17RB THOC1 RAB12 RPL30 SP100 SLC66A1 ALYREF RAD9A MTX3 RDX ERGIC3 BUB1B GGA1 PCSK7 MPV17 WASHC5 TTL TMEM14C PPP3CB GPBP1 KEL PCBP4 RAB4A RPS15A DNAJC3 C2orf42 ZMYM4 SUGP1 UBC IMMT GTSF1 NPRL3 FASTKD1 SYNGAP1 ZNF512 CAMSAP1 PALD1 SLC36A4 MPPE1 ACP1 HNRNPA1 PRKAR1A KNTC1 ZWINT ACBD4 SRSF10 CYB561D2 SDR39U1 ARHGEF1 CYREN EMID1 UNKL SUGT1 TUBGCP6 GTSE1 WDR83 PABIR2 ACBD5 HECW2 WARS1 FRMPD2 SPAG5 PLEKHM2 STX4 TCEA2 RPL21 B2M GTPBP8 IL12RB1 GPX4 CALU ITSN2 SPAG9 SENP1 ACTN4 IL1R1 RAD52 ARSA APBB3 BIVM EXD3 RPS6KB1 CIAPIN1 DRC4 L3MBTL4 TMBIM4 FASTKD4 STIL MYO9B MYEF2 DGKZ SMYD5 TJP2 WIZ DGCR2 BIRC6 N4BP2L1 EGLN3 CD2BP2 UCKL1 DEPDC1B SRSF11 ZNF207 RPL13A PRKRIP1 SYNGR2 PTRH1 PPM1A DCP2 TMEM218 ZSWIM4 EIF2AK4 TRIO FRY DLGAP4 SRSF7 PKM SLTM NICN1 ASXL1 NUCB1 TRIM26 YJU2B SLC6A6 CIRBP TNFSF13 POMT1 VPS41 TMEM214 SLC15A4 KIAA2013 IDI1 ENDOV NXF1 RIMBP2 BBIP1 TSPAN4 CNTROB ENGASE PAAF1 WDR62 CD164 EIF3H TMEM107 TEX30 ALKBH3 NFKB1 TRNT1 CTDSPL2 KMT2A RNF111 PPM1M BRD1 HLTF LYPLAL1 RXRB NFYA ARID5A HEXA SMCO4 DAZAP1 LGALS3 MAN2A2 ADAMTS20 HMG20B ZNF547 MAZ DDX19B SETD6 CLCN6 ZNF548 USP21 DRAM2 DDR1 P2RX4 DMD CDK10 AARS1 FBXO41 ARHGAP9 BRD8 TMEM138 NUP88 RPL10A ACAA1 RWDD2B POC1B MIB2 SHMT2 RBM5 UHRF2 AFTPH TELO2 ATP2C1 TTC14 ANKS3 CHTF18 ZNF431 MYCBP ZNF283 DELE1 ZNF710 DHX35 ZRANB2 PSME2 PCM1 XRCC3 WDR90 ARHGAP27 EEF2 LARP1B ARRDC1 SLC35B2 IKBIP GLYR1 CERS4 DCAF8 LMO7 NEK9 RBFA ZNF671 HMGN1 PCNX1 PPP6R2 BMAL2 GPCPD1 TMEM94 AASDH CSK PNKP GOLGA4 CENPT ITGAL QTRT1 SPAG1 NSRP1 CABIN1 RPL5 TYSND1 NLRX1 RPRD1A DDX55 SAMD10 NEDD4L NR2C2 SFXN4 WBP1 NOL9 INTS6L CORO1B ARFGAP2 CD40 MEF2C WDR37 GRAMD1B LAMP2 IZUMO4 ANKHD1 RLF TBC1D7 ATAD1 ATP8A1 ARMCX6 FBXW11 PIGF HMGCS1 ST8SIA4 MKI67 CDC25C C1orf174 ZMIZ2 HSP90AB1 NCOA7 ZNF37A WASHC4 ZNF655 ESRRA DENND4A TMEM185A FDPS TTLL3 MS4A7 DRG2 SUB1 FAM111A PIK3CD STAU1 TOR1AIP2 HMMR TTC31 CYTIP RPL8 RNF123 OFD1 GUCY1B1 KIF22 MAPK12 CAAP1 DLST WASHC2A OXSR1 SLC26A6 UQCRC1 CLASRP CACFD1 FBXO21 CARHSP1 PPP2R5C ISCU USP4 PTPN6 TPI1 DBF4B POLQ ZNF76 MDM4 CD44 RPL32 SIX5 DENND1C GGCT MIF SNRPN TPR KIF23 SH3GLB2 TRAF3IP3 PHC3 RCOR3 TANGO2 MYBL2 USP48 LIMD2 ACAP3 RNF38 TMEM63A HNRNPA2B1 CIAO1 RBMXL1 TKT SRRM1 MLH3 PCNX4 DDX47 CEBPZOS CCP110 UBB TRIM28 LAS1L SRSF5 VCP CSAD E2F7 POLRMT RTF1 ZCCHC7 CDK18 ARMC9 HHAT SET CD81 PPP2R5A COQ4 CEP295 TTLL4 IRF3 TTC3 CD46 SLC7A7 SRSF1 SHROOM1 SLC35B4 HLA-C EXOSC10 IKZF1 CHKA NEURL4 LETMD1 REC8 SEC16A TNRC18 CNOT1 SRSF4 NF1 CD300A SMIM14 P2RY10 STAT5A PHTF2 SSBP2 DNAH9 PLEKHO2 IARS1 COASY KIF14 PLEKHM1 BABAM2 TRAPPC6B ROBO1 KDM4C NREP BRD9 ZDBF2 GMPR2 GPI ACACA PEX1 SREBF2 TFG DIP2A CASP3 FBXW5 AKNAD1 NUP214 DEXI ETV6 PUM1 RASSF6 SUGP2 EIF2S3 DLG1 UBP1 FNBP1 LRIF1 SKIC2 ELF4 HTT NUP210 HSF4 INPPL1 LMBR1 GPR108 PCNT CHID1 MAMDC4 PRP4K TAF1C UBE2C TPP2 GUSB PHF8 ZDHHC21 NGLY1 CD22 THRAP3 PML ARAP1 TMEM126B VPS53 SS18 GABPA SIPA1L1 STAU2 CRELD1 RPL10 ATP5F1B XAF1 MZB1 NCOR2 HYI METTL5 RPL31 NPEPPS IFIT3 TTI1 LILRB1 ITGB7 FCRL5 TM7SF2 NLRC5 CRK BRS3 ACIN1 CDCA3 CDK5RAP2 TTBK2 RRAGB NEDD8-MDP1 CRIP1 PCMTD2 ZNF451 HUWE1 PDE8A OXCT1 DOCK10 CDK8 MAP2K4 ATM NRSN2 APP SLC66A2 MYRF AGPAT4 OXR1 SLC35H1 NCAPG IL2RB TBCEL PKIG ATG7 SLC45A3 SOD2 TARBP1 ADARB2 PGGHG DNASE1L3 DICER1 TAF15 RNPEPL1 CIC AP2M1 PIK3R6 ST3GAL5 SLC9B2 SPRING1 NOMO1 ENOSF1 P3H1 DROSHA MRPL55 C11orf58 MDC1 SLC3A2 RFNG SP110 PIF1 IL10RA CALM2 DHX29 CHURC1 RAD23A CALR3 TRIM41 AKAP8L ZBTB17 TEDC2 ATP5MC2 ARHGEF12 ATOSA ABCC10 CNOT2 AP3D1 NAP1L4 HLA-F DDX3X PGS1 MCOLN2 ERCC3 TLR6 MPC1 CCDC74A SLC20A1 MMP7 TYMP GABPB1 EIF4A2 PDLIM7 LMF2 HDAC8 HLA-DRA RETREG2 FOXRED1 ATXN3 ZFYVE26 IL32 AKAP13 MAEA CASP8
